Paper: PMC10563715
Source: Rummagene, which extracts columns of genes from supplementary tables. Genes are given as human symbols even where the study used another organism, and not in the table's order.

Column: FSN3-11-6073-s002.xlsx-Table_S13-Unnamed_1
Caption: the ratio of MUFAs to total FAs with 72 single nucleotide polymorphisms (SNPs) (Table **S1**)  Tables S1–S15  Click here for additional data file
Genes (21): ATRAID, FADS2, FEN1, GTF2IRD1, JMJD1C, MLXIPL, MPP2, NPIPA1, NPIPA2, NPIPA5, NRBF2, NRBP1, NTAN1, PDXDC1, REEP3, RRN3, SLC22A1, SLC22A3, TMEM258, WNT6, ZSWIM1

Column: FSN3-11-6073-s002.xlsx-Table_S14-Unnamed_7
Caption: the ratio of MUFAs to total FAs with 72 single nucleotide polymorphisms (SNPs) (Table **S1**)  Tables S1–S15  Click here for additional data file
Genes (11): FEN1, GTF2IRD1, JMJD1C, MLXIPL, NRBF2, NRBP1, NTAN1, REEP3, RRN3, SLC22A1, WNT6

Column: FSN3-11-6073-s002.xlsx-Table_S15-Table_S15_The_Score_of_eQTLs_based_on_seven_algorithms_in_Cytoscape
Caption: the ratio of MUFAs to total FAs with 72 single nucleotide polymorphisms (SNPs) (Table **S1**)  Tables S1–S15  Click here for additional data file
Genes (12): FADS2, FEN1, GTF2IRD1, JMJD1C, MLXIPL, NPIPA2, NRBF2, NTAN1, PDXDC1, REEP3, RRN3, TMEM258
